Paper: PMC8656528
Source: Rummagene, which extracts columns of genes from supplementary tables. Genes are given as human symbols even where the study used another organism, and not in the table's order.

Column: ijerph-18-12539.nxml--Code; ijerph-18-12539.nxml--Unnamed_0
Caption: D3, D4, D5, D6, D7 and the overall performance value D are shown in **Table 6**  The value of quantitative UPSCC performance value for the sample citiesC1C2C3C4C5C6C7C8C9C10C11C12C13C14C15C16C17C18
Genes (11): BBS9 C12orf57 C2 C3 C4A C5 C6 C7 C9 PLAC8 SUPT20H
